Paper: PMC3079719 (part 2 of 3)
Gene lists read by software from the paper's tables and supplementary files (Rummagene). Names were converted to human gene symbols, whatever the organism studied; row order is not kept.

Column: pone.0018516.s001.xls-BCLC_stage_A_HCC-Protein2
Genes (576): ABAT, ABCB1, ABCD3, ACAT2, ACLY, ADH1A, ADSS1, AGA, AHNAK, AKAP8L, ALB, ALCAM, ALDH2, ALDH3A1, ALDOB, ALOX5, AMIGO2, ANGPT1, ANGPTL1, ANKRD12, APLP2, APOA4, APOB, AQP1, AR, ARF1, ARHGDIA, ARHGEF11, ARID1A, ASCL1, ASPA, ASS1, ATF3, ATF6, ATOX1, ATP1B1, ATXN1, AURKA, AXL, AZGP1, B2M, B4GALT1, BCHE, BCL2L1, BCL2L10, BHLHE40, BHMT, BIRC5, BRD4, BUB1, BUB1B, C1R, C1S, C8A, C9, CA2, CADM1, CALD1, CALM1, CALR, CASP1, CASP4, CAT, CBX3, CCDC91, CCL19, CCL2, CCL4, CCL5, CCNA2, CCNB1, CCND1, CCR1, CD14, CD36, CD4, CD44, CD46, CD55, CD69, CD74, CD84, CDA, CDC20, CDC37L1, CDC42, CDC42BPA, CDH1, CDK6, CDKN2A, CDKN2C, CDKN3, CENPF, CETP, CFHR4, CFTR, CHI3L1, CHN2, CIDEB, CKS2, CLDN1, CLEC4G, CLEC4M, CLK4, CLU, CNDP1, CNTN4, CNTNAP2, COL14A1, COL1A1, COL1A2, COL3A1, COL4A1, COL4A2, COL5A1, COPA, CPN1, CPSF1, CREM, CRP, CRYAA, CSNK1A1, CSTA, CTH, CTNNA1, CTNNB1, CTSA, CTSB, CTSC, CXCL1, CXCL10, CXCL12, CXCL2, CXCL6, CXCL8, CXCR2, CXCR4, CYBB, CYP1A1, CYP2C9, CYP7A1, DAB2, DAZAP2, DBH, DCN, DCPS, DCTD, DDX17, DDX24, DIO1, DLG1, DPP4, DTNA, DUSP1, DUT, DVL3, ECT2, EEA1, EED, EFNB2, EGFR, EGR1, EHMT2, EIF1AY, EMILIN1, ENAH, ENPEP, EP300, EPB41L3, EPCAM, EPHA3, EPOR, ERBB3, ESR1, ETS1, ETS2, EXOSC4, EZR, F11, F11R, F5, FAS, FASN, FBLN1, FBP1, FBXW11, FCN1, FCN2, FCN3, FEZ1, FGA, FGF13, FGFR4, FHL2, FLAD1, FN1, FNBP1, FNTB, FOS, FOSB, FOXP1, FOXP2, FPR2, FUS, FZD6, GART, GATM, GBP1, GCH1, GCHFR, GGA1, GHR, GLDC, GLUD1, GLUD2, GLUL, GM2A, GNA14, GNAI1, GNAO1, GNAS, GNMT, GOLGA2, GOPC, GPD1, GPHN, GPX2, GRHL1, GRIA3, GRK3, GSTA4, GSTM1, GSTM2, GSTM3, GSTZ1, GZMA, H2AX, HBA1, HBA2, HBB, HBD, HBE1, HBG1, HBG2, HEY1, HEY2, HGD, HGF, HGFAC, HGS, HIBADH, HLA-A, HLA-B, HLA-C, HLA-DPA1, HLA-DQA1, HLA-DQB1, HLA-DRA, HLA-F, HMGA1, HMGB2, HMOX1, HNRNPUL1, HOMER1, HOOK1, HSD17B14, HSP90AB1, HSP90B1, HSPA1A, HSPA4, HSPD1, ICAM1, ID1, IFI16, IFIT3, IFITM1, IFNGR1, IGF1, IGF2, IGFBP2, IGFBP3, IKZF1, IL1B, IL1R1, IL33, IL6R, IL6ST, INHBE, INSR, IRAK1, ISG15, ITCH, ITGA2, ITGA4, ITGA6, ITGA9, ITGB3BP, ITLN1, IVD, JAK1, JUN, JUNB, KCNJ8, KCNN2, KHDRBS1, KHK, KIF11, KLKB1, KMT2A, KPNA2, KPNB1, KRAS, LCN2, LCP1, LDLR, LEF1, LEPR, LGALS3BP, LIFR, LMNA, LY6E, MAD2L1, MAOA, MAP2, MAP2K1, MAP3K13, MAP4, MAPK1, MAPKAPK2, MASP1, MASP2, MATN2, MBL2, MCL1, MCM4, MCM6, MCM7, MDH1, MDK, MEP1B, MERTK, MET, MID1, MLLT10, MMUT, MSR1, MT2A, MTUS1, MX1, MYC, MYH10, MYO6, NAP1L1, NBR1, NCOA2, NCOA3, NCOR1, NDC80, NECTIN2, NEDD4L, NEDD9, NEK2, NELFE, NFAT5, NFIL3, NFIX, NIN, NOL3, NPHP3, NR1I2, NR1I3, NRG1, NUB1, NUF2, NUP62, OAT, OGT, OLFML3, OSBPL3, P4HA2, PAG1, PAH, PBK, PCBP2, PCSK6, PDCD4, PDCD6, PDGFA, PDGFRA, PDK4, PECAM1, PEX13, PFN2, PIGR, PIK3R3, PLA2G2A, PLA2G4C, PLAC8, PLAUR, PLD1, PLOD3, PON1, PPARA, PPFIBP1, PPOX, PPP2R1B, PRDX4, PRKAR2B, PRKCB, PRKD2, PRKDC, PRNP, PRPF40A, PSMD4, PSME3, PSPH, PTGS1, PTGS2, PTK2, PTPRB, PTPRC, PTPRM, PTTG1, RAB11FIP4, RAB27A, RACGAP1, RALA, RALGPS2, RAP2A, RASSF5, RDH5, RECQL, RELN, RET, RGS2, RHEB, RIF1, ROBO1, RORA, RPL5, RPS6KC1, RRM1, RRM2, S100A10, S100A12, S100A8, S100A9, S100P, SAA1, SAA4, SCAMP1, SEC61A1, SELE, SEPTIN4, SEPTIN6, SERPINE1, SF1, SF3A2, SH3KBP1, SHBG, SHC1, SKAP1, SKAP2, SKP1, SLAMF7, SLC17A1, SLC1A2, SLC26A6, SLC31A1, SLCO1A2, SLPI, SMAD4, SMAD5, SMARCA4, SMARCC1, SMC3, SMURF2, SNTB1, SNTB2, SOCS2, SOCS3, SOD2, SOS1, SOX13, SOX6, SOX9, SPAG9, SPART, SPP1, SQSTM1, SRRM2, SSBP1, SSX2IP, ST6GAL1, ST6GAL2, ST8SIA4, STAT1, STMN1, STOM, STRAP, STRN3, SULT1C2, SUZ12, SYNJ2, SYT9, SYTL4, TACC1, TAP1, TASOR2, TAX1BP1, TBL1X, TBL1XR1, TBX3, TBXA2R, TCF3, TCF4, TEK, TERF1, TES, TF, TFPI, TFPI2, TFRC, TGFA, TGFBR1, TGM2, THBS1, THBS2, THRSP, THY1, TIAM1, TIMP1, TKT, TLE1, TLR1, TLR3, TLR4, TMF1, TNFRSF10A, TNFRSF10D, TNFRSF11B, TNFSF10, TNFSF13B, TNIK, TNPO1, TOB2, TOP1, TOP2A, TPD52, TPD52L1, TPM1, TPM2, TRAF5, TRIM11, TRIM23, TRIM28, TRIP13, TTR, TYMS, UBD, UBE2C, UBQLN4, UGP2, UGT2B17, UQCRC2, URI1, VCAN, VWF, WHRN, WIPF2, XIAP, YWHAB, YWHAZ, ZBTB16, ZHX2, ZWINT

Column: pone.0018516.s001.xls-BCLC_stage_B_HCC-Protein1
Genes (844): ABAT, ABCA1, ABCD3, ACAT2, ACLY, ACTN4, ADAMTS1, ADAR, ADGRA3, ADH1A, ADRA1A, ADSS1, AGA, AGTR1, AHCYL1, AIF1, AJUBA, AKAP1, AKAP10, AKAP13, AKR1C1, AKT2, ALB, ALDH3A1, ALDOB, ANGPT1, ANGPTL1, ANGPTL3, ANK3, ANKRD11, ANP32A, ANPEP, ANXA13, AP1S1, APCS, APLP2, APOA1, APOA4, AQP1, AR, ARF1, ARG1, ARHGDIA, ARHGDIB, ARHGEF11, ARHGEF7, ARID1B, ARIH1, ARL4A, ARL4C, ARL5A, ARMCX2, ARSF, ASAP1, ASCL1, ASL, ASS1, ASXL2, ATF1, ATF2, ATF3, ATF7IP, ATF7IP2, ATG10, ATL2, ATN1, ATOX1, ATP2A2, ATP5F1C, ATP5MC3, ATR, ATXN1, ATXN3, AURKA, AXL, AZGP1, B4GALT1, BAG1, BCHE, BCL2L1, BCL2L10, BGN, BHLHE40, BHMT, BICD2, BIRC5, BLOC1S6, BMAL2, BMP1, BMPR2, BNIP3, BRD4, BRWD1, BUB3, C1QB, C1QBP, C1QC, C1R, C1S, C2, C5, C6, C7, C8A, CA2, CADM1, CALCRL, CALM1, CALR, CAMK2D, CAP2, CASK, CASP1, CASP4, CAT, CBFA2T2, CBLB, CBS, CBX3, CCAR1, CCDC91, CCL19, CCL2, CCL20, CCL4, CCL5, CCN1, CCNA2, CCNB1, CCNB2, CCR1, CD1D, CD24, CD36, CD4, CD44, CD46, CD47, CD53, CD69, CD74, CD84, CD86, CD8A, CDA, CDC14B, CDC37L1, CDC42BPA, CDC42EP3, CDH1, CDH11, CDK2, CDK3, CDK6, CDKN2A, CDKN2C, CDKN3, CEBPD, CELF1, CENPF, CETP, CFHR4, CFLAR, CFTR, CHD4, CHD9, CHI3L1, CHN2, CIDEB, CKS1B, CKS2, CLDN1, CLEC4G, CLEC4M, CLK4, CLU, CMYA5, CNDP1, COL14A1, COL1A1, COL1A2, COL4A1, COL4A2, COL5A3, COP1, COPS8, CORO1A, COTL1, CPM, CPN1, CR1, CREM, CRIPT, CRLS1, CRP, CRYAA, CRYZ, CSE1L, CSF2RB, CSNK1A1, CTBP2, CTH, CTNNA1, CTNNB1, CTPS2, CTSB, CTSC, CTSD, CTSL, CTSS, CX3CL1, CXCL10, CXCL12, CXCL2, CXCL8, CXCR2, CXCR4, CYBA, CYBB, CYP17A1, CYP1A2, CYP2C19, CYP2C9, DAB2, DACH1, DBH, DCLRE1C, DCN, DCPS, DCTN1, DDX17, DDX24, DDX3Y, DEDD, DEFB1, DFFB, DGKZ, DHX30, DIO1, DIP2A, DLAT, DLD, DLG1, DLG5, DNMT3A, DNMT3L, DPP4, DPT, DSP, DUSP1, DUT, DVL3, E2F3, EBPL, ECM1, EDN1, EDNRB, EGFR, EGR1, EGR2, EIF5, EIF5A, ENAH, ENPEP, ENTPD5, EPB41L2, EPB41L3, EPCAM, EPG5, EPHA3, EPHB2, EPOR, ERBB3, ESR1, ETS1, ETS2, EVL, EXOSC4, EZH2, EZR, F11, F11R, F5, F8, FAS, FBLN1, FBN1, FBP1, FBXL3, FBXO9, FBXW11, FCGR2B, FCGR3B, FCN1, FCN2, FCN3, FDFT1, FDX1, FECH, FEZ1, FGA, FGB, FGF13, FGFR1, FGFR3, FHL2, FKBP1A, FLI1, FMNL2, FN1, FNTB, FOS, FOSL2, FOXA2, FOXP1, FPR1, FTH1, FUS, FYB1, G3BP1, GADD45B, GATA3, GBP1, GCH1, GCHFR, GDA, GEM, GGA1, GHR, GLDC, GLRX, GLS2, GLUD1, GLUD2, GLUL, GMNN, GNAI1, GNAO1, GNAS, GNG2, GNMT, GPC3, GPLD1, GPX2, GRB10, GSTA4, GSTM1, GSTM2, GSTM3, GSTM4, GSTZ1, GZMA, H1-2, H2AX, H2AZ1, HAMP, HAVCR2, HBA1, HBA2, HBB, HBD, HBE1, HBG2, HCK, HDAC4, HERC5, HEXA, HEY1, HFE, HGD, HGF, HGFAC, HGS, HIBADH, HIPK3, HLA-B, HLA-C, HLA-DMB, HLA-DRB1, HMMR, HMOX1, HNRNPL, HRAS, HSD17B14, HSP90AB1, HSPA4, HSPA8, HSPD1, ICAM1, ID1, IFI16, IFIT3, IFITM1, IFNAR1, IFNGR1, IFNLR1, IFT57, IGF1, IGF2, IGFALS, IGFBP3, IKZF1, IL15, IL1B, IL1RAP, IL33R, IL6R, IL6ST, IL7R, INHBE, INSR, IQGAP1, ITCH, ITGA4, ITGA9, ITGB1BP1, ITGB2, ITLN1, ITPR1, JAG1, JAK1, JCHAIN, JUN, JUNB, KCNB1, KCNJ8, KCNK1, KCNN2, KCTD5, KHDRBS1, KHK, KIF11, KIFAP3, KLC1, KLF11, KLF12, KLF13, KLF4, KLF6, KLHL12, KLRK1, KMT2A, KPNA2, KPNA4, KPNB1, KRAS, LAMA3, LAMB1, LATS2, LBP, LCN2, LCP1, LCP2, LEF1, LEPR, LGALS3BP, LHX2, LIMS1, LMNA, LOX, LPA, LUM, LYN, LYST, MAD2L1, MAF, MAFB, MAL2, MAOA, MAP2, MAP2K1, MAP2K4, MAP3K11, MAP3K13, MAPK8IP3, MAPKAPK2, MARCKS, MASP1, MATN2, MAZ, MBD3, MBL2, MBP, MCAM, MCL1, MCM3, MCM4, MCM5, MCM6, MCM7, MDH1, MDH2, MDK, MDM4, MED1, MELK, MERTK, MET, MIB1, MID1, MINK1, MKI67, MLH3, MLLT10, MME, MMRN1, MMUT, MNDA, MSN, MT1F, MT1G, MT2A, MTA1, MTMR2, MTUS1, MYC, MYLIP, NAB1, NAP1L1, NBR1, NCALD, NCF2, NCOA2, NCOA3, NCOR1, NDC80, NDRG1, NECTIN2, NEDD4, NEDD9, NEK2, NFAT5, NFIB, NFIC, NFIL3, NFIX, NHERF2, NLN, NMT2, NPHP3, NPR2, NR1H4, NR1I3, NR5A2, NRBF2, NUB1, NUP153, OAT, OGT, PACSIN2, PAG1, PAIP1, PAK2, PALLD, PAPOLA, PBK, PBX1, PCBD1, PCBP2, PCOLCE, PCSK6, PDCD6, PDGFA, PDGFRA, PDIA3, PDIA5, PDK4, PDLIM5, PDPK1, PDZK1, PEA15, PECAM1, PEG3, PER3, PFN2, PHLDA1, PHYKPL, PIAS1, PIK3CD, PKP2, PLA2G2A, PLA2G4C, PLAAT3, PLAUR, PLD1, PLEK, PLG, PLSCR1, PLSCR4, POGZ, PON1, PPARA, PPARGC1A, PPFIBP1, PPID, PPOX, PPP1R15A, PPP2R1B, PRC1, PRDX4, PRKAR1A, PRKAR2A, PRKAR2B, PRKCB, PRKD2, PRKD3, PRKDC, PRMT2, PRNP, PRP4K, PRPF40A, PRPS1, PRSS23, PRUNE1, PSEN1, PSPH, PTEN, PTGS1, PTGS2, PTK2, PTMA, PTN, PTP4A1, PTPRC, PTPRE, PTPRH, PTPRM, PTPRS, PTS, PTTG1, PYGL, RAB11FIP2, RAB1A, RAB27A, RAB34, RAB4A, RABGGTB, RAC2, RACGAP1, RACK1, RAD54B, RALBP1, RANBP9, RAP2A, RASGRP1, RASSF2, RASSF5, RBBP4, RBM7, RDX, RECQL, RELN, REPS1, REV1, RGS2, RGS4, RGS5, RHEB, RHOQ, RNF130, RORA, RPE, RPL5, RPS27, RPS6KC1, RRAS2, RRM1, S100A10, S100A12, S100A8, S100A9, S100P, SATB1, SCAF11, SCAMP1, SDSL, SEC23A, SELL, SEPTIN4, SERPINA3, SERPINB9, SERPINE1, SERPINE2, SETDB1, SF1, SFN, SGK1, SGO2, SH3KBP1, SHBG, SHMT1, SHMT2, SKAP1, SKAP2, SKIL, SKP1, SKP2, SLAMF7, SLC16A10, SLC1A2, SLC22A1, SLC4A4, SLC8A1, SMAD2, SMAD3, SMAD4, SMARCA4, SMC2, SMC3, SMURF2, SMYD2, SNRPB, SNRPN, SNTB2, SNX1, SNX2, SNX27, SNX4, SOCS2, SOCS3, SOCS6, SOD2, SORBS2, SOS1, SOX13, SOX9, SP1, SP3, SPARC, SPARCL1, SPEN, SPP1, SPTAN1, SPTBN1, SQSTM1, SRGAP2, SRGN, SRSF11, SRSF3, SRSF4, SSBP1, SSX2IP, ST6GAL1, ST6GAL2, STAT1, STK38, STK4, STMN1, STOM, STON2, STRAP, SULT2A1, SUPT20H, SYNC, SYT9, SYTL4, TACC1, TAF15, TAF6, TAPBP, TARDBP, TASOR2, TBL1X, TBL1XR1, TBX3, TCF12, TCF3, TCF4, TCF7L2, TEK, TFPI2, TFRC, TGFA, TGFB1I1, TGFBR1, TGM2, THBS1, THBS2, THBS3, THRSP, THY1, TIAM1, TK1, TKT, TLE1, TLR3, TLR4, TMPRSS2, TMPRSS6, TNFAIP3, TNFRSF10A, TNFRSF10D, TNFRSF11B, TNFRSF19, TNIK, TNPO1, TNRC6B, TOB2, TOMM20, TOP1, TP53, TPD52L1, TPM1, TPM2, TPR, TPST1, TPX2, TRA, TRAF5, TRIB1, TRIB2, TRIM11, TRIM23, TRIM26, TRRAP, TSC2, TSC22D1, TTR, TYMS, UBD, UBE2A, UBE2C, UBE2Z, UBE3C, UBQLN4, UBR2, UCP2, UGP2, UHMK1, USP7, VCAM1, VCAN, VDAC3, VNN2, VWF, YAP1, YWHAB, YWHAE, ZBTB16, ZHX2, ZMYND11, ZMYND8, ZNF397, ZNF451

Column: pone.0018516.s001.xls-BCLC_stage_B_HCC-Protein2
Genes (812): ABAT, ABCB1, ABCC3, ABCD3, ACAT2, ACLY, ADAR, ADH1A, ADH1B, ADRA1A, ADSS1, AGA, AGTR1, AHNAK, AJUBA, AKR1C1, AKT2, ALB, ALDH3A1, ALDOB, ALOX5, ANGPT1, ANGPTL1, ANK3, ANKHD1, ANKRD11, ANPEP, ANXA1, AP1S1, APCS, APLP2, APOA1, APOA4, APOB, APOF, APOM, APP, AQP1, AR, ARF1, ARG2, ARHGAP21, ARHGDIA, ARHGEF11, ARID1A, ARID1B, ARMCX2, ASAP1, ASCL1, ASL, ASS1, ATF1, ATF2, ATF3, ATF7IP, ATG12, ATL2, ATN1, ATOX1, ATP2A2, ATP5MC3, ATR, ATXN1, AURKA, AXIN2, AXL, AZGP1, B4GALT1, BAG1, BCHE, BCL2L1, BCL2L10, BCOR, BHLHE40, BHMT, BICD2, BIRC5, BLOC1S6, BMP1, BMPR2, BNIP3, BRD4, BUB1B, C1QA, C1QB, C1QBP, C1QTNF1, C1R, C1S, C5, C9, CA2, CADM1, CALM1, CALM3, CALR, CAMK2D, CASK, CASP1, CASP4, CAT, CBFA2T2, CBLB, CBS, CBX3, CCDC14, CCDC91, CCL19, CCL2, CCL4, CCL5, CCNA2, CCNB1, CCR1, CD14, CD36, CD4, CD44, CD46, CD47, CD53, CD69, CD74, CD84, CD86, CD8A, CD9, CDA, CDC37L1, CDC42BPA, CDC42EP3, CDC50A, CDH1, CDK2, CDK3, CDK6, CDKN2A, CDKN2C, CDKN3, CELF1, CENPF, CETP, CFHR4, CFLAR, CFTR, CHD2, CHI3L1, CHN2, CIDEB, CKS1B, CKS2, CLDN1, CLDN3, CLEC4G, CLEC4M, CLK4, CLU, CMYA5, CNDP1, CNTNAP2, COL14A1, COL1A1, COL1A2, COL3A1, COL4A1, COL4A2, COL5A1, COL6A1, COMT, COP1, COPS8, CP, CPN1, CREM, CRP, CRYAA, CSF2RB, CSNK1A1, CTBP2, CTH, CTNNA1, CTNNB1, CTPS2, CTSB, CTSC, CTSL, CX3CL1, CXCL10, CXCL11, CXCL12, CXCL2, CXCL6, CXCL8, CXCL9, CXCR2, CXCR4, CYBA, CYBB, CYCS, CYP11A1, CYP1A1, CYP2C9, CYP3A7, CYP51A1, CYP7A1, DAB2, DBH, DCN, DCPS, DCTN1, DDX17, DDX24, DFFB, DGCR8, DGKZ, DIO1, DLD, DLG1, DLG5, DNMT3A, DPP4, DPT, DSG1, DSG2, DSP, DST, DTNA, DUSP1, DUT, DVL3, EBPL, ECT2, EDN1, EGFR, EGR1, EHD3, EHMT2, EIF1AY, EIF4A1, EIF5A, ENAH, ENPEP, ENTPD5, EPAS1, EPB41L3, EPCAM, EPHA3, EPHB2, EPO, EPOR, EPS8L2, ERBB3, ERG28, ESR1, ETS1, ETS2, ETV1, EXOSC4, EZH2, EZR, F11, F11R, F2RL1, F5, FABP1, FAS, FBLN1, FBP1, FBXO3, FBXO8, FBXW11, FCER1G, FCGR2B, FCN1, FCN3, FDX1, FECH, FEZ1, FGA, FGB, FGF13, FGFR1, FGFR3, FHL2, FIGNL1, FKBP1A, FLOT1, FN1, FNTB, FOS, FOSB, FOXP1, FOXP2, FRMD4A, FTH1, FUS, FYB1, G3BP1, GABARAPL1, GALK2, GALNT11, GATA3, GBP1, GCH1, GCHFR, GDI1, GEM, GGA1, GHR, GIPC2, GLDC, GLUD1, GLUD2, GLUL, GM2A, GMNN, GNAI1, GNAO1, GNAS, GNMT, GORASP2, GPD1, GPNMB, GPX2, GRB10, GRK3, GSTA4, GSTM1, GSTM2, GSTM3, GSTM4, GSTZ1, GZMA, H2AX, H2AZ1, HAVCR2, HBA1, HBA2, HBB, HBD, HBE1, HBG1, HBG2, HCK, HDAC4, HELLS, HEY1, HGD, HGF, HGS, HIBADH, HIGD1A, HIPK3, HLA-B, HLA-C, HLA-DPA1, HLA-DQA1, HLA-DQB1, HLA-DRA, HMGB2, HMOX1, HNRNPL, HNRNPU, HOXA7, HRAS, HSD17B14, HSP90AB1, HSPA1B, HSPA4, HSPA8, HSPB1, HSPD1, ICAM1, ICAM2, ID1, IDO1, IFI16, IFI6, IFIT2, IFIT3, IFITM1, IFNAR1, IFNGR1, IFNLR1, IFT57, IGF1, IGF2, IGFBP3, IGFBP5, IGFBP6, IKZF1, IL1B, IL2RB, IL33, IL6R, IL6ST, IL7R, INHBE, INSR, ITCH, ITGA4, ITGA6, ITGA9, ITGAV, ITGB2, ITLN1, ITPR1, ITPRID2, JAK1, JUN, JUNB, KCNB1, KCNJ8, KCNK1, KCNN2, KCTD5, KHDRBS1, KHK, KIF11, KIFAP3, KLC1, KLF11, KLF13, KLF6, KLHDC4, KLHL12, KLRK1, KMT2A, KPNA2, KPNB1, KRAS, KRIT1, LAPTM5, LCAT, LCN2, LCP1, LCP2, LEF1, LENG8, LEPR, LGALS1, LGALS3BP, LIFR, LMNA, LMO7, LOX, LSP1, LY6E, LYN, LYST, MAD2L1, MAF, MAFB, MAOA, MAP2, MAP2K1, MAP2K4, MAP2K5, MAP3K11, MAP3K13, MAP4, MAPK8IP3, MAPKAPK2, MARCKS, MASP1, MATN2, MAZ, MBD3, MBL2, MBP, MCL1, MCM3, MCM4, MCM6, MCM7, MDH1, MDH2, MDK, MDM4, MED1, MED28, MED31, MERTK, MET, MID1, MKI67, MLH3, MLLT10, MME, MMUT, MSN, MSR1, MT2A, MTAP, MTMR2, MTUS1, MYC, MYO6, NAP1L1, NASP, NBN, NBR1, NCF2, NCOA2, NCOA3, NCOR1, NDC80, NECTIN2, NEDD4, NEDD4L, NEDD9, NEK2, NFAT5, NFATC3, NFIB, NFIC, NFIL3, NFIX, NPHP3, NPR2, NR1I3, NRG1, NTS, NUB1, NUF2, NUMA1, NUP153, OAT, OGT, OLFML3, OSBPL3, PACSIN2, PAG1, PAK2, PAPSS2, PBK, PBXIP1, PCBD1, PCBP2, PCSK6, PDCD6, PDGFA, PDGFC, PDGFRA, PDK1, PDK4, PDPK1, PDZK1, PECAM1, PFN2, PHYKPL, PIAS1, PIGR, PIK3C2A, PIK3CD, PKP2, PLA2G2A, PLA2G4C, PLAUR, PLD1, PLEK, PLG, PLSCR1, PNO1, POLI, PON1, POR, POU2AF1, PPARA, PPARGC1A, PPFIBP1, PPOX, PPP1R1A, PPP2R1B, PPP2R5C, PPP6R2, PRDX4, PRKAR1A, PRKAR2A, PRKAR2B, PRKCB, PRKD2, PRKDC, PRMT2, PRNP, PROS1, PRPF40A, PRPS1, PRSS23, PRUNE1, PSEN1, PSMD4, PSPH, PTEN, PTGS1, PTGS2, PTK2, PTMA, PTN, PTP4A1, PTPRC, PTPRE, PTPRM, PTPRS, PTS, PTTG1, PYGL, RAB11FIP2, RAB18, RAB27A, RAB3GAP2, RABGAP1L, RABGGTB, RAC2, RACGAP1, RACK1, RAD54B, RALGPS2, RAMP1, RANBP9, RAP2A, RASA4, RASSF5, RBBP4, RDX, RECQL, RELN, REPS2, RFK, RGS2, RHEB, RIF1, RIPK4, RLIM, RND2, ROBO1, RORA, RPE, RPL5, RPS27, RPS6KC1, RRBP1, RRM1, RRM2, S100A10, S100A12, S100A8, S100A9, S100P, SAA1, SATB1, SCAMP1, SCARA5, SDSL, SEC24B, SELE, SEPTIN4, SERPINA3, SERPINB9, SERPINE1, SETDB1, SF1, SF3A2, SFN, SH3KBP1, SHBG, SHMT2, SKAP1, SKAP2, SKIC8, SKIL, SKP1, SLAMF7, SLC1A2, SLC22A9, SLC25A4, SLC40A1, SLPI, SMAD2, SMAD3, SMAD4, SMARCA4, SMARCC1, SMC3, SMC4, SMURF2, SNRNP70, SNRPB, SNTB2, SNX1, SNX2, SOCS2, SOCS6, SOD2, SORBS2, SORL1, SOS1, SOX13, SOX9, SP1, SP3, SPARC, SPARCL1, SPART, SPEN, SPTAN1, SPTBN1, SQSTM1, SRP72, SRPK2, SRRM2, SRSF1, SRSF3, SSBP1, SSX2IP, ST6GAL1, ST6GAL2, STAMBPL1, STAT1, STK38, STK4, STMN1, STOM, STON2, STRAP, STRN3, SULT1E1, SULT2A1, SUPT20H, SUZ12, SYT9, SYTL4, TACC1, TAF6, TAP1, TAPBP, TASOR2, TBL1X, TBL1XR1, TBX3, TCF3, TCF4, TCF7L2, TEK, TFPI, TFPI2, TFRC, TGFA, TGFBR1, TGM2, THBS1, THBS2, THBS3, THRSP, THY1, TIAM1, TIMP1, TK1, TKT, TLE1, TLR3, TMEM43, TMF1, TMPRSS2, TNFAIP3, TNFRSF10A, TNFRSF10D, TNIK, TNPO1, TOB2, TOP1, TOP2A, TP53, TPD52L1, TPM1, TPM2, TPX2, TRA, TRAF5, TRIM11, TRIM23, TRIM26, TSC2, TSC22D1, TSPAN1, TTR, TXNIP, TYMS, UBAP2L, UBE2A, UBE2B, UBE2C, UBE3C, UBQLN4, UGP2, UGT2B17, USP34, USP7, VCAM1, VCAN, VWF, WASL, WWC1, YWHAB, YWHAE, ZBTB16, ZC3H7B, ZHX2, ZMYND8, ZNF24, ZNF397, ZWINT

Column: pone.0018516.s001.xls-BCLC_stage_C_HCC-Protein1
Genes (1028): AATF, ABAT, ABCC9, ABCG1, ABCG8, ABHD5, ABI2, ACAA2, ACADM, ACLY, ACOX1, ACY3, ADAM9, ADAMTS1, ADAMTS13, ADCY7, ADH1A, ADRA1A, ADRB2, ADSS1, AGA, AGAP1, AGFG1, AGL, AGR2, AKAP12, AKAP9, AKR7A3, ALAD, ALB, ALCAM, ALDH2, ALDH3A1, ALDH5A1, ALDOA, ALDOB, AMBP, ANAPC7, ANG, ANGPT1, ANGPTL1, ANGPTL3, ANKRD11, ANPEP, ANTXR2, ANXA2, ANXA3, AP2B1, APOA1, APOA4, APOH, AQP1, AR, ARG1, ARHGEF11, ARHGEF3, ARID1B, ARL4A, ASAP1, ASAP2, ASCL1, ASL, ASPA, ASPM, ASS1, ASXL2, ATF3, ATF6, ATIC, ATP1A1, ATP5IF1, ATP5MC3, ATP6AP1, ATR, ATXN1, AURKA, AURKB, AVPR1A, AXL, AZGP1, B4GALT1, BACE2, BAG2, BARD1, BCHE, BCL2A1, BCL2L10, BCL6, BCOR, BCR, BHLHE40, BHMT, BICD2, BIN1, BIRC3, BIRC5, BLM, BMP2, BMPER, BMPR2, BRD7, BSG, BUB1, BUB1B, BUB3, C1QB, C1QC, C1R, C1S, C2, C4BPB, C5, C6, C7, C8A, C8B, CA12, CACYBP, CAD, CADM1, CANT1, CAP2, CAPN3, CARF, CASP1, CASP2, CASP8, CAT, CBFA2T2, CBL, CBS, CBX1, CBX3, CBX5, CCAR1, CCL19, CCL2, CCL20, CCL21, CCL4, CCL5, CCNA2, CCNB1, CCNB2, CCNE1, CCR1, CD1D, CD2, CD24, CD36, CD46, CD47, CD69, CD74, CD84, CD8A, CDA, CDC20, CDC25B, CDC25C, CDC37L1, CDC42BPA, CDC42EP5, CDC45, CDC5L, CDC6, CDC7, CDCA8, CDH1, CDH11, CDK14, CDK16, CDK4, CDK5, CDK6, CDKN2A, CDKN2C, CDKN3, CEBPD, CENPF, CENPH, CEP55, CETP, CFH, CFHR4, CFI, CFL1, CFLAR, CFP, CFTR, CHD9, CHEK1, CHI3L1, CHMP4C, CHN2, CHTF18, CIDEB, CKAP4, CKAP5, CKS1B, CKS2, CLDN1, CLEC3B, CLEC4G, CLEC4M, CLK2, CLSTN1, CLU, CNDP1, CNOT6, COIL, COL12A1, COL1A2, COL4A1, COL4A2, COL4A5, COMT, CORO1A, CPAP, CPE, CPM, CPNE2, CPSF1, CPSF6, CRLS1, CRP, CRYAA, CSE1L, CSF2RB, CSNK1D, CSNK1E, CSRP1, CTH, CTLA4, CTNNB1, CTPS2, CTSA, CTSB, CTSC, CTSS, CXCL1, CXCL10, CXCL12, CXCL2, CXCL8, CXCR2, CXCR4, CYB5A, CYBB, CYC1, DAB2, DACH1, DAO, DAXX, DBF4, DBH, DBN1, DCLRE1C, DCN, DCXR, DDX39A, DDX3Y, DEFB1, DGAT1, DGKZ, DHX30, DIO1, DLAT, DMD, DNAJB9, DNMT1, DNMT3A, DNMT3L, DOCK8, DPP4, DPT, DTNA, DUSP1, DUT, DVL3, DYRK2, E2F3, EBF1, ECM1, EDIL3, EED, EFNB2, EGR1, EHHADH, EID2B, EIF3E, EIF4G3, EIF5, ENAH, ENO1, ENPEP, EPAS1, EPCAM, EPDR1, EPOR, EPRS1, ERBB3, ESR1, ETS2, ETV4, EXOSC4, EZH2, F11, F12, F13A1, F2, F5, F7, F8, F9, FADD, FANCD2, FANCI, FAP, FAS, FASN, FBLIM1, FBLN1, FBLN5, FBN1, FBP1, FBXO5, FCGR1A, FCGR2B, FCN1, FCN2, FCN3, FEN1, FEZ1, FGF13, FGFR4, FKBP1A, FLAD1, FMNL2, FN1, FNBP4, FNTA, FNTB, FOS, FOSB, FOSL2, FOXM1, FOXP1, FPR2, FUS, FXYD1, FYB1, FYN, FZD7, G6PD, GADD45A, GADD45B, GADD45G, GATM, GBP1, GBP2, GBP5, GCDH, GCH1, GCHFR, GFRA1, GGA1, GGA3, GGH, GHR, GLA, GLMN, GLS2, GLUD1, GLUD2, GMNN, GNA12, GNA14, GNAI1, GNAO1, GNE, GNMT, GPAA1, GPC3, GPD1, GPD2, GPHN, GPLD1, GPSM2, GPX2, GRB2, GREM2, GRHL1, GRIA3, GRK5, GRN, GSPT1, GSTA1, GSTA4, GSTZ1, GZMA, H1-2, H2AX, H2AZ1, H2BC21, HABP2, HAMP, HAVCR2, HBA1, HBA2, HBB, HBD, HBG2, HDAC2, HDAC6, HEATR1, HEY1, HGD, HGF, HGFAC, HGS, HIBADH, HIP1, HK2, HLA-A, HLA-B, HLA-DRA, HLA-DRB1, HLA-F, HMGA1, HMGN1, HMMR, HMOX1, HOMER1, HOMER2, HRAS, HSD17B14, HSF1, HSF2, HSP90AB1, HSPA1A, HSPA2, HSPA4, HSPB1, HSPB8, HSPD1, HSPH1, HTRA2, ICAM1, ID2, IDO1, IFIT3, IFITM1, IFNAR1, IFNGR1, IFT57, IGF1, IGF2, IGFALS, IGFBP3, IGFBP5, IL18R1, IL1B, IL1RAP, IL23A, IL2RB, IL33R, IL6ST, ILF2, ILF3, INHBE, INSR, IRAK1, IRAK2, IRF1, IRF5, ITCH, ITGA2, ITGA6, ITGA9, ITGAV, ITGB2, ITGB3BP, ITGB8, ITK, ITLN1, ITPR2, IVD, JAG1, JCHAIN, JUN, JUNB, KCNJ8, KCNK1, KCNMA1, KCNN2, KHDRBS1, KHDRBS3, KHK, KIF11, KIF15, KIF23, KIF2C, KIF4A, KIF5B, KIT, KITLG, KLF6, KLKB1, KLRD1, KNG1, KPNA2, KPNB1, KRAS, KRT19, KSR1, LAMA4, LASP1, LBR, LCAT, LCK, LCN2, LCP1, LCP2, LDLR, LEF1, LEPR, LGALS3BP, LGALS4, LIMS1, LIPC, LMAN1, LMNA, LMNB1, LOX, LPA, LRG1, LUM, LY96, LYN, MAD2L1, MAFB, MAFF, MAGI2, MAL2, MAOA, MAP2, MAP2K1, MAP3K5, MAP3K7, MAP4K4, MAPK1, MAPK13, MAPK9, MAPKAPK2, MARCKS, MASP1, MASP2, MATN2, MBL2, MBP, MCAM, MCL1, MCM10, MCM2, MCM3, MCM4, MCM5, MCM6, MCM7, MCM8, MDC1, MDK, MED1, MED12, MED24, MED25, MED28, MELK, MEP1A, MEP1B, MET, MGST1, MID1, MID1IP1, MIF, MINK1, MKI67, MLLT10, MLLT3, MLLT6, MMAA, MMP1, MMP12, MMP2, MMP9, MMUT, MNDA, MPDZ, MRGBP, MRPL10, MST1, MT1F, MT1G, MT2A, MTHFD1, MTMR2, MTUS1, MUC20, MVP, MX1, MYEF2, NAB1, NAP1L1, NASP, NBN, NBR1, NCAPG, NCAPH, NCOA2, NCOA3, NCOA6, NCOA7, NCOR1, NDC80, NDE1, NDFIP2, NDRG1, NEDD9, NEK2, NELFE, NEU1, NFAT5, NFATC3, NFYA, NIN, NLRP1, NME1, NMT2, NOTCH3, NPHP3, NPM1, NPR2, NPR3, NQO1, NR0B2, NR1H4, NR1I2, NR1I3, NR2F1, NR3C2, NR5A2, NRCAM, NT5E, NTS, NUP62, OAT, OGT, OPTN, ORC6, OSBPL3, P4HA2, PABPC1, PAFAH1B3, PAG1, PAH, PAIP2B, PAK1, PAPSS1, PBK, PBX1, PBX2, PCBP2, PCDH17, PCNA, PCOLCE, PCSK6, PDCD2, PDCD6, PDE2A, PDGFA, PDGFRA, PDIA5, PDK4, PDLIM5, PEA15, PEBP1, PECAM1, PER1, PER3, PFN2, PHLDA1, PHYKPL, PIAS3, PIK3R1, PKM, PLA1A, PLA2G2A, PLA2G4C, PLAG1, PLAGL1, PLAT, PLCG1, PLD1, PLEK, PLG, PLK1, PLK4, PLP2, PLPP3, PLXNA1, PNMA1, POLA1, POLR2K, PON1, PPARA, PPARGC1A, PPFIBP1, PPIA, PPID, PPM1A, PPOX, PPP1R9A, PPP2R1B, PRC1, PRIM1, PRKAG2, PRKAR2A, PRKAR2B, PRKCA, PRKCB, PRKCD, PRKCE, PRKD2, PRKDC, PRMT2, PRMT6, PRPF40A, PRSS2, PRUNE1, PSMB9, PSMD4, PSME3, PSPH, PTBP2, PTCH1, PTGS1, PTGS2, PTK2, PTMA, PTN, PTPN1, PTPRC, PTTG1, PYCR3, PZP, QDPR, RAB17, RAB27A, RAB3IP, RAB4A, RACGAP1, RAD1, RAD54B, RALA, RALBP1, RALGDS, RAMP3, RAN, RAP1GAP, RAP2A, RASAL2, RASGRP1, RB1CC1, RBP1, RBP4, RDH5, RECK, RECQL, RELN, REPS2, RET, RFC3, RFX5, RGS2, RGS5, RIOX2, RIPK2, RIT1, RNPS1, ROBO1, RPL5, RPS6KA3, RRAGC, RRAS2, RRM1, RRM2B, RXRA, S100A10, S100A11, S100A12, S100A6, S100A8, S100A9, S100P, SAP130, SAP30, SBF1, SCAMP1, SCG5, SCRIB, SDSL, SELENBP1, SEPTIN4, SEPTIN8, SERPINA1, SERPINA5, SERPINB9, SERPINC1, SERPINE1, SERPINE2, SERPING1, SERPINI1, SETDB1, SF1, SF3B4, SFN, SFRP1, SGK1, SGK3, SGO2, SGTB, SH3KBP1, SH3RF1, SHARPIN, SHBG, SHC1, SHCBP1, SIGIRR, SIX1, SKAP1, SKAP2, SLAMF7, SLC12A2, SLC16A1, SLC16A10, SLC16A2, SLC16A3, SLC1A2, SLC22A1, SLC31A1, SLC4A7, SLC7A11, SMAD2, SMAD5, SMARCA2, SMARCA4, SMARCC1, SMARCE1, SMC2, SMC4, SMURF2, SMYD2, SMYD3, SNAP25, SNRPA, SNRPB, SNRPD2, SNRPN, SNTB2, SOCS2, SOCS3, SOCS7, SOD2, SORBS2, SORD, SOS1, SOX4, SOX9, SPAG4, SPAG5, SPAG9, SPARC, SPC25, SPEN, SPHK1, SPP1, SPRY2, SPTAN1, SQSTM1, SRGAP2, SRGN, SSB, ST6GAL1, STAT1, STIP1, STK17A, STK17B, STK3, STK39, STK4, STMN1, STXBP6, SUB1, SULT1C2, SULT1E1, SULT2A1, SYNC, SYNCRIP, SYNE1, SYNJ2, SYNRG, SYT1, SYT9, TACC3, TAF15, TAF1A, TAF6, TAP1, TAP2, TAPBP, TARDBP, TASOR2, TAX1BP3, TBCB, TBL1X, TBL1XR1, TBX3, TBXA2R, TCEA2, TCERG1, TCF3, TEK, TERF1, TES, TESC, TFPI, TFPI2, TFRC, TGFB1, TGFBR1, THBS1, THBS2, THRSP, THY1, TIAM1, TJP2, TK1, TKT, TLR3, TM4SF1, TMF1, TMPRSS2, TMPRSS6, TMSB10, TNC, TNFRSF10A, TNFRSF10D, TNFRSF11B, TNFRSF19, TNFSF10, TNFSF13B, TNPO1, TOB1, TOLLIP, TOP1, TOPBP1, TP53, TP53INP1, TP53RK, TPD52, TPD52L1, TPM1, TPM2, TPR, TPX2, TRAF5, TRIB1, TRIM11, TRIM24, TRIM28, TRIM31, TRIM39, TRIM6, TRIP13, TRPC1, TRPV2, TRRAP, TTF2, TTR, TUBA1B, TUBB4B, TUBG1, TXNRD1, TYMS, U2AF2, UBD, UBE2C, UBE2I, UBE2Z, UBQLN4, UBR5, UCK2, UGP2, UPF3B, UPP2, UTP14A, UTP25, UTRN, VCAN, VIM, VIPR1, VWF, WASF1, WASF2, WWC1, XK, XPO5, YES1, YWHAB, YWHAG, YWHAZ, ZBTB21, ZFPM2, ZHX2, ZMYND8, ZNF451, ZWILCH
